Gene lists read by software from the paper's tables and supplementary files (Rummagene). Names were converted to human gene symbols, whatever the organism studied; row order is not kept.

Genes (10): CXCL10 CCL18 BMP3 FAM3B FAM3D CXCL9 CXCL13 CHP2 IDO1 CRH
Column: ol-21-05-12605.nxml--Gene_ID
Caption: identified in the comparison between low and high immune response groups, are listed in **Table II**  Top 10 differentially expressed immune-related genesCRHFAM3BFAM3DBMP3CHP2IDO1CCL18CXCL10CXCL13CXCL9

Paper: PMC7967990
